Gene lists read by software from the paper's tables and supplementary files (Rummagene). Names were converted to human gene symbols, whatever the organism studied; row order is not kept.

Genes (5): TBK1 DNM1L RUNX1 TTN TNFRSF13B
Column: 41525_2021_220_MOESM2_ESM.xlsx-Table_1-Unnamed_27
Caption: For a child, the girl experienced an unusually severe COVID-**1**  Supplementary Data 1

Genes (2111): ALPI AGL CNTN2 SLC16A1 PCCB PEX26 MGME1 GRPEL1 ZYG11B PEX7 TMEM126A DPH5 CNBP PMS2 ACE CARD11 INO80 GRIPAP1 MAPK10 MAST1 ABAT FERMT3 AKAP9 PCDH12 HGSNAT MYO5B MIPOL1 CNTRL PPP2CA SLC33A1 CTSF USP18 SBNO1 PANK2 ACADVL EMX2 LMNB1 RAP1GDS1 ATP5MC2 ANKH NGDN PTEN CTU2 PDCD1 LIFR COL4A2 CLN3 POLE CSTB PIGN IMPDH2 GDF15 CTSB DCX PHB1 CD4 CACNA1A SCN1B POP1 HGD HSPD1 KIF1A MARS2 SLC35A2 RBX1 IFNAR1 COQ8A DBT NDUFAF6 CIB1 IDUA TIMM8B MBD5 MRPS16 CCR5 GRIN2A TRAPPC2 VPS33B TIMM29 GJC2 CYC1 STAT4 APOC3 GHR IDH3A SERPINI1 ITK ALG11 UBA5 CTNS MRPS25 TMPRSS2 THTPA HJV ARID1B KLKB1 SNX10 TUSC3 ACP5 ARL6IP6 FBXL12 DLAT SCN5A CARD14 PIK3CA TRAP1 NFS1 ZC3H7A SLC25A3 EXTL3 UBE2T GLRB HTRA1 POLR3A COX5A HS6ST2 SLC22A5 PGM1 CD46 COG5 TRIM59 COA8 FLI1 NFKBID IL36RN TTN ABCC1 GNG5 SFXN4 TACO1 TAP1 DOLK DCAF7 F10 GYS2 NHP2 TMC6 PNPLA2 GOLGA3 TSC2 RAB8A DNAJC21 IFNAR2 PRRT2 AGK P4HTM ADGRV1 STX11 AKAP8 FANCM RFX5 PSMD8 CACNA1G GEMIN4 ASPN RECQL4 WASF1 PEX2 EIF2B5 ANK1 NPRL3 NUP88 PLAU CTSC GNAO1 RELB DHCR7 TRIM22 FUCA1 PTF1A PRKAG2 AP3B1 DCLRE1C WDR45B PKP2 GFM2 ATP7A NDUFS2 ZNHIT3 SLC25A19 TPP1 NFAT5 TUBA1A RUBCN POLRMT STAG1 CD320 DHCR24 JAGN1 IRF9 FDX2 HEPACAM CXCR4 DEPDC5 SERPINC1 PNPLA8 UQCRFS1 DGUOK ATP1A3 F2 CFP COPA VPS45 F5 PEX6 UBXN8 SLC1A2 HAX1 APPL1 TRAF3 SUMF1 BRIP1 PTBP2 GNS CHRNA4 ICOS COX4I2 KCNQ5 CCDC86 RMND1 NDUFA3 PROC CD79A SCN2A CDC42 F3 ANKRD26 NLRC4 TRAPPC9 SLC46A1 POGLUT2 PIGU KCNC1 FKTN NPTX1 IL10RA SETD5 ATPAF1 ADAMTS13 FBN2 TBX1 MUC1 TCN2 SLC25A42 BRCA2 ATP5ME GTPBP3 MT-CYB SLC35C1 LACTB IFNL3 GATM F13B TGFBR2 PHACTR1 COQ5 RFWD3 PHGDH GPHN PMM2 ITGAM LMNA APP TNFRSF11A VARS2 EFTUD2 NHERF1 TRMT1 MTCH1 LARP7 MMAA CD40LG C1orf50 TNFRSF9 POLR3K AFF3 PC ITCH NDUFV1 PGM3 NAGA CNPY3 IL2RA UBTF MOGS CYBB TOR1AIP1 TRIM8 MBL2 TIMM10 IER3IP1 IL17A TPM4 GHITM C8B MALT1 ARPC1B PDX1 FOXRED1 NAGLU BCKDHB NEUROD1 KDSR COMT DOCK2 COL11A1 GCK MTO1 MT-CO1 PIGC QRSL1 ALG8 PSMA3 SEC24D IDH2 ZNF687 FA2H GCH1 SGTA TLR3 PURA DMBT1 SLC27A2 CBL CD55 AP2A2 RET ACAD9 MT-ND1 PIGO ELF4 STXBP2 FUT2 CPA6 TSEN34 PVR NHLRC1 DIABLO RAG1 FCGR3A NDUFB10 KCNMA1 SRPX2 QDPR CCL11 PTPN23 CRLF1 COL9A2 NBN POGLUT3 RHOBTB2 NDUFV3 OXCT1 MFF TBCA CSNK2A1 CFB CAD BLOC1S6 IFNL4 CSF1R TPP2 ACOX1 SLC25A21 LARGE1 HSPE1 ADAR NCF4 FRRS1L PIGH CEL NCSTN EPC1 NSDHL CSNK2A2 ATP5F1C CLCN7 ATP5MF SOX10 OPA1 COX14 IRF2BP2 IRAK4 CLPP MANBA INHBE DNM2 IFNGR1 PRKDC CYB5R3 TRNT1 LYRM7 RAB5C NLRX1 CCDC88C HTR2A ALKBH8 CFTR CAMK2G DIAPH1 RDX CR1 RNF13 GLUD1 TP53 MT-ATP6 ECSIT NUP98 BLK SMOC1 SCAP AIRE OTUD6B TRMU SIK1 GRIA4 MTFMT COQ4 APOA1 RNF41 SARS2 SLC39A7 PEX19 TBCK CLN5 POLD1 MT-ND5 PAM16 MATN3 ISG15 PARP1 SLC35A1 PCNT TGIF1 OS9 IL12RB1 HECW2 B2M FOXG1 RORB GOT2 ALG3 HLA-B MMP9 PLP1 C3 CASP8 ZFYVE26 PCDH19 PIGT RUNX1 EIF3F BCAP31 LYZ SERAC1 MED12 BTK CENPF LARS2 INS LAMTOR2 AICDA NUP54 MACF1 DPY19L1 IL12RB2 DMD NDUFB4 FBXO11 GAMT ZIC2 PEX1 IL10RB SPTB CLCC1 LRBA SMS TFAM KCNQ2 GATA1 COL1A1 CPT1A CSF2RA APOA2 ELOC MRPS27 PCBD1 ALPL RANBP2 IBA57 NUP210 GLYCTK DHDDS KIF7 DEF6 NPRL2 QSOX2 RC3H1 SLC44A2 SIRT5 PHKB CYP24A1 COX15 ASAH1 GALC ITGAL FCGR2A WWOX MFSD8 ENO3 ZEB2 ITGB1 AKT1 C1S CYFIP2 NECAP1 SPTAN1 CACNA2D2 REEP5 TLE5 CD3G CIITA RHOA FCGR1A RAB3GAP1 RPL36 LARS1 F13A1 CRH HELLS PEX16 DNAJB11 EMC1 POMGNT1 C4A TGFBR1 ATP5PO AP2M1 GFAP ERP44 OCRL PAH PCK2 ANO10 SPTA1 DEAF1 ARFGEF2 VCAM1 KCNT2 LARP1 EXOSC3 TUBA8 CARD9 ACAT1 ATP13A3 IL1B TOP3A AATF TBKBP1 VLDLR SLC45A1 ASL ANO6 SLC25A32 FASTKD5 HOOK1 UNC119 RAD51C HADHA AGA ACTB TUBB1 NINL PYGM TNFSF11 TTC7A MPL EEF1A2 SLC6A5 ADAMTS1 MYCBP2 TUBB4A KCND2 ITGA2B CARS2 SLC4A1 PNP AARS1 GNPTG STIM1 LETM1 PLAT STT3A MMP13 ACD TUBB SDHAF3 BLNK BRAF KRAS CD27 TIRAP ZBTB24 TAPBP ETV6 ERC1 SEMA3E C1R GFI1B DDX10 TAPT1 MT-CO2 ABHD5 NFKB1 RAB14 ADA SCARB1 TIMMDC1 CRTC3 CLCNKB RAG2 MRPS22 SLC25A4 DMBX1 BLM PRIM2 NDUFB8 GIGYF2 SDHAF1 IL23R POLR3C TMEM65 NDUFA6 ERCC3 MEFV CSNK1G1 NFE2L2 MASP1 IKBKG PADI4 AEBP1 MRPS34 PIGW CFI SLC30A7 HMGCS2 DDX3X HLA-DRB1 ERCC2 ABCG8 CEP112 PABPC4 CHD2 MTOR HYCC1 CST3 IL4 ARHGEF9 ALDH18A1 UQCC1 REL RARS1 LIG4 TXN2 PET100 NPC2 NDUFA13 PPOX SLC6A8 HOXA11 HADH CXCL8 RAB11B WIPF1 PMP22 ERGIC1 COX6B2 AKT3 PPM1K GYG1 ITGB2 HPGD ERCC4 LIAS SETBP1 FPR3 EXOSC5 PDK3 RNASET2 C9 PIGP TK2 PRICKLE2 NEK9 FCGR3B AP1S3 CYP2B6 ATP6V0A2 PUSL1 DHPS DPYD KRT18 MRE11 GMPPA CRPPA EHMT1 SLC52A2 ACADM MTARC1 WASHC4 MMP2 RORA SLC30A9 RALA NFKBIL1 GABRB1 NDUFB7 KMT5B ELOB OSTM1 GYS1 LIG1 TRPV4 PIGS HDAC2 SACS PEX12 NDUFAF7 ATP6AP2 PGAM2 C19orf12 KNG1 COASY MCM4 SLC12A3 ITPA PEX11B CYP21A2 MTR PSAT1 MET TNFSF12 NDUFAF3 SLC6A19 FIG4 HEXB NTRK2 GABRA5 GAL CR2 TLE3 FKBP10 AP3B2 INTS4 NDUFB2 UFM1 TIMM8A PDK1 GCC2 PDP2 GSS FXN TRIB3 NDUFA10 SLC29A3 FGF12 CSF2RB SELENOS BAG5 PPA2 ECHS1 IL23A NDUFS5 GJB6 INTS10 SSR4 MECP2 IRF8 PCCA HNF1B AKAP8L ATRX EPB42 IL6R POMT2 SAAL1 STING1 NUTF2 WAS ADGRG1 MTHFR SIX3 F8 NOD2 VPS39 FCGRT ATP5PD RAB7A AFG2A EIF2B1 ERMP1 TFRC TBCD PDE12 TRAPPC6B ACAD8 PUM1 PIGQ GABRB2 DNMT1 ITGB3 ATE1 SERPINA1 MMAB AMACR MMUT CLN8 EARS2 TLR2 HTRA2 RASGRP2 RNF168 CFHR1 WFS1 PALB2 KAT5 PDE4DIP TUBGCP2 CD59 TSEN2 OTX2 RUSC2 NDUFAF1 COX7B BRD2 COX16 STAT3 MPDU1 MPI SUCLA2 SEC61A1 COG2 AGPS SAMD3 KIFBP GNAS HAVCR2 TRPM7 TSLIG3A FAR2 VDR TSEN54 GP1BB RBM28 MDH2 PEX14 SLC25A10 SLC40A1 TBK1 PMPCA TANC2 SCCPDH IDS SUOX NDUFB5 PAK1 TSEN15 SETD1B NDUFAF5 CD81 RFXAP LAT FOXRED2 CTSA DNAJC11 TNFRSF1A TXNRD1 ALDOA GTF2H5 LY6E SLC25A24 DNAJC19 PTCD3 GABBR2 RAD51 CUL2 STAT2 ABCD1 MARK1 MYH7 COG6 GRIA2 LRRC8A ARF6 GP6 PTRH2 CD8A STC2 SERPIND1 RRP9 WDR1 DKC1 PRKAR2B MATN4 COQ2 RNASEH2A GLUL CHPF2 USB1 AAR2 NRXN1 LMAN1 ATP5MC1 SHH CD3D SMARCA2 TNF SLC1A4 ATP5PF CTBP1 SLC52A3 SLC25A12 H3-3A KMT2D GATAD2B BZW2 FASLG LGALS1 RPSA NOP10 FURIN PDZD11 IFITM3 F7 DPM1 BOLA2 HSD17B4 CSF3R DPM2 PYCR2 KMT2E NDUFS1 PLA2G6 SCARB2 D2HGDH DEGS1 HECTD1 TRIT1 FANCA UPF1 LAMP2 NIN CCL5 PHKA2 MAD2L2 OGDH IL10 TCF4 NDUFAF4 HPS4 MRPS2 COL4A1 MLYCD ZMPSTE24 PTGES2 MOCS2 CC2D2A SMC1A ACTL6B DNASE1 COQ7 SRRT ATN1 POR NUBPL HACE1 F2R FPR2 SPART KCNB1 GAN TCIRG1 ACADSB RAB1A GDAP1 POLA1 SLC30A6 FH PDHX G6PC1 BCL11B CFD BLTP1 ATP5F1D CACNA1H PARN HPS1 GAD1 ALG5 PFKM MMP14 FANCE OXA1L TLE1 PYCR1 LDLR ST3GAL5 YIF1A ALG6 CHRNB2 L2HGDH NFU1 CDK5RAP2 CUL4B IL6 SUCLG1 FAM162A IRAK1 PEX10 IRF7 CTSL PNPLA4 IFIH1 ERBIN COA6 HCN1 MICOS13 AARS2 RFXANK UNC80 DARS2 TRAF3IP2 PRPS1 GLDC RYR3 B3GALNT1 NDUFV2 WDR45 NUS1 UNG HOXA1 POLE2 KATNB1 SLC13A5 CFHR2 NDUFA5 PDHB RAB2A HNRNPH2 CD19 KIF2A SETD1A NDUFB1 CFHR3 HADHB SLC25A40 SLC25A13 PRKCD PRDM8 PNKP ATP5MGL HNF1A THPO PEX13 DNMT3B INSR PALS1 PDK2 HPS3 HSD17B10 IL7R POLR1C LOX CHD7 TCF12 ETFA GOSR2 MAP3K14 IFNGR2 FUS PLPBP IL12B TYMP SKIC3 SCAMP5 UGGT2 MFGE8 NFKB2 C1QA EIF2B3 SMPD1 PLCB1 PTPN22 CD3E CLPX FKRP MAN1B1 TELO2 BCKDK ERO1B PTS NBEA RIGI SNAP25 ATP5F1A IL17F TRAK1 RRM2B MVK MRPS7 NDUFS6 GBA1 BOLA3 SH3BP2 UBAP2L COX19 LIPA GLRA1 CNNM2 GRIN2B G6PC3 NDUFB11 ATP1A1 PROZ CD14 FPR1 CD209 PPT1 SPR SRP19 PRMT7 CAV1 CLCN6 PDSS2 NDUFB9 MED17 GJB2 TRAF7 HMOX1 SURF1 NUP214 RBM8A NEU1 NARS2 GNAQ FUT8 MPV17 ALDH1B1 DENND5A COG1 ATAD3A GATA2 AASS FBP2 NPC1 C1QB CHRNA2 F2RL1 IGLL1 PTGS1 PTPRJ P2RX1 HIKESHI PDK4 PCDHB4 GNE HMGCL ORAI1 TSFM AIP CDKL5 DHTKD1 RNASEH2C ITGA2 CLPB CD244 GPR101 GOLGA2 PTCH1 CASK RNF113A GUCY2C OTULIN ASPA RNASEH2B TMED5 PRF1 CLIP4 PRKAR2A ATP1A2 CLN6 YWHAG KLF11 SDHC BCL10 ACSL3 GNB5 STAT1 TPK1 PSEN1 UQCRH ZNF142 ATM UQCRC1 COX4I1 LDHA CYCS ABCD4 CLTC KARS1 VKORC1 PTCD1 BCS1L WARS2 TTC19 EFHC1 NDUFAB1 EIF4E2 NFKBIA GGCX VPS33A IRF2BPL TRMT10C CASR TCF3 TUBGCP3 CCN6 C6 PAFAH1B1 NDUFB3 BDH1 FBLN5 SNIP1 G6PD NLRP12 COA3 SLC26A2 GP9 PIK3CD NDUFA1 RAB18 MCEE MCFD2 TFR2 PMPCB CEP43 FARS2 SCN3A PTPRC HPS6 ZFHX2 ATP7B DYRK1A PABPC1 TBX21 ATP5MG POLA2 CEP89 PRIM1 OPHN1 NEDD4L VMA22 CEBPE TIMM22 COX5B FANCG NUP58 NSUN3 PACS1 PLAA TMEM97 NLRP1 G3BP2 SLC7A7 MYH9 PLEKHF2 ZNF318 JAK1 LMAN2 RALGAPA1 FAR1 PRRC2B HFE RYR2 ETHE1 TRPM3 PRG4 ISCA2 TICAM1 NOL10 ELAC2 DTD1 SCN8A EPCAM MRTFA FCN3 COX7A1 ADA2 LIPT2 CDCA7 SLC25A15 FGA COLEC11 ETFB BTD ACE2 ARSA ROBO3 PCSK6 C21orf91 TYROBP JAK3 FYCO1 C12orf57 ERCC6 UBE3A DLST POLR3F CFH DCTPP1 SUN2 SLC25A22 AK2 DDX21 ALDH7A1 CACNA1B ZDHHC5 SIL1 UFC1 FTL IL6ST TIMM9 HNRNPR FKBP15 SDHB FAS HYAL1 WDR37 HTT GGH SDHAF4 MYH14 COL9A3 SGSH MIB1 SLC12A5 UBE2A MCOLN1 ATP5MK SLCO2A1 ADRA2B STRADA BRAT1 BLOC1S3 GINS1 SLC35A3 TMEM70 MOCS1 NDUFB6 CLCN2 GLI3 SRP54 GABRD G3BP1 ST3GAL3 IL22 LEMD3 STAMBP RAB3GAP2 HOXD10 PLA2G4A PPIL3 FAAP24 ALDOB SCN9A PRKACG KPTN HEATR3 DPAGT1 ALAS2 SCN1A PNPT1 FANCB SLC19A3 COX6B1 UNC13D PLOD2 MT-CO3 FOXN1 CEP350 SLC10A1 SLC16A2 NDUFC1 PLEKHG2 RIPK1 MT-ND4L COX11 ARHGEF1 MYSM1 FANCL SMAD4 MICU2 ALG9 NAGS ZBTB18 TUBB2A PSENEN KCNK4 FASTKD2 GRIN1 MAN2B1 IQSEC2 OSMR ZDHHC9 FCHO1 PRKACA FBF1 HPRT1 NGF PIGA STK4 NDUFA8 TINF2 UNC93B1 COG7 MRPS14 IRF4 COMP RORC PHB2 ERCC6L2 ALG1 TREX1 CEP250 HNRNPU TTR C7 NDUFAF2 TBXAS1 HBA2 PHKG2 MTHFD1 PUS1 DDOST SERPINF2 STOM TFPI SLC25A20 COL18A1 RAE1 TUBB2B MSTO1 OTC HBB GABRB3 COXFA4 CEP68 EPRS1 SMARCD2 EIF2B4 KMT2A CSNK2B A4GALT ADAT3 GBE1 GCDH ABCG5 KCNJ10 LAMA2 EIF4H NOS2 PACS2 REEP6 HLA-DQB1 MARK3 CTSD HS2ST1 PREPL ACADS SP110 COL6A1 IL13 UQCR10 NNT IL4R CCL2 LCK NDUFS4 RETREG3 ATPAF2 FLAD1 RB1 COA4 PTPN11 NDUFA9 TNXB VCP HSPA9 COQ8B USP13 MRPL44 PET117 ZNF341 PLCG2 ABCB7 WDR62 USP54 ASS1 ATP5PB PIK3R1 PSMG2 GTF2F2 ALG2 NCF1 STXBP1 F11 SMARCC2 HRAS NGLY1 LRPPRC ATAD3B LGI1 ADSL IKBKB VPS13C SERPING1 SPINK5 NSMCE3 SCN2B PLG GFM1 HLA-C GM2A CANT1 COG4 IL31RA MPC1 ICAM1 MAT2B TMC8 COX6A2 PNPO TBXA2R RTEL1 CERS1 RTTN TRMT5 MT-ATP8 COX7C TRAPPC12 TERT MRPL3 C8A STX1B DPM3 ADPRS C4B COX10 FCGR2B KCNA2 VARS1 CCND1 TMEM165 FANCI IL21R DTNBP1 DOCK7 COX17 DCAKD MMADHC SLC2A1 MRPL12 BACH2 COLGALT1 FAM8A1 MPO ACO2 ENG KCNA1 RAB10 CHST14 EPG5 RGS2 PEX5 SRC RNF31 KIF22 IARS1 TSC1 TIMM50 MMACHC AIMP2 PSMB8 GSN MSH6 B4GALT1 MAP2K1 SQSTM1 IRGM CD70 ALDH3A2 CTC1 GOLGB1 COX6C GFER RARS2 C1QC PROS1 AFG3L2 TBC1D24 SMARCAL1 POMP TRIP13 TRIM5 FKBP7 VPS13B RPIA ATP1B1 DCC CIC HCFC1 POMT1 CCL3L1 RNASEH1 ARG1 THBD KCNJ11 MAF LONP1 AMT XIAP C8G PRICKLE1 SYN1 CHPF DOCK8 MSN COQ6 CACNA1E NDUFA7 CISD2 CCBE1 GOLGA7 LNPK OAS1 EDEM3 STIL SCP2 NCOR2 GUF1 SLC44A1 DNAJC12 COG8 CACNB4 TMEM39B PDHA1 TBL1XR1 IRF3 ROGDI FRZB CA5A MECR FGB AIMP1 ACAN H3-3B ACTN1 CPS1 SFTPB MT-ND2 COX7A2 CD247 TNFRSF4 TARS2 LYST SMAD3 CASP10 ZAP70 SLC25A26 CWC27 BCORL1 APTX FADD HCN2 EML1 RELN COX8A MIF IDH3B STN1 PEX3 IL21 F9 RFT1 TAP2 CLCN4 UQCRQ SLC45A2 DBR1 TYK2 TREM2 NDUFA2 LPIN2 HPS5 DNASE2 DDX1 IL1RN KIF5C CFHR5 MLC1 SPPL2A PSTPIP1 TNK2 POLR3B GAA CPT2 MTPAP AMPD1 ALDH5A1 SKIC2 CREBBP MAGI2 SLC6A9 OCLN SLC37A4 COL9A1 SLC9A6 PITRM1 CYBC1 NDUFA11 STOML2 CORO1A POLG MRPL40 CIT TM2D3 PARS2 ERCC8 MRPS5 DYNC1H1 HBA1 PHKA1 CYP27A1 RELA DNASE1L3 SUCLG2 DARS1 APOC2 DCLRE1B SLC17A5 KCNT1 COL5A2 HEXA SLC25A1 CTPS1 GP1BA NDP SLC39A8 CNTNAP2 GLB1 ALDH6A1 DYM ACSF3 NADK2 NDUFA12 EXOSC8 HARS2 TUFM LBR PIGG EIF2S3 TNFRSF13C TUBA3E PHEX GPAA1 LMNB2 APOBEC3G MBOAT7 TNFRSF13B CD40 CCDC88A ARSB GNPTAB UQCRB SCO1 CD79B DNAJC5 KIF5A PDSS1 GATB SPG11 OPA3 FANCD2 XRCC4 ICOSLG KDM6A DNM1L MT-ND6 ATP5MC3 SAMHD1 RBM41 UFSP2 IKZF1 KCTD7 NLRP3 IL17RC GCSH ALG12 MARK2 GLA PROCR VIPAS39 LIPT1 FBP1 NDUFC2 CHCHD10 RAB27A PLEKHA5 SLU7 EPHB2 GABRA2 VWF PAX4 SERPINE1 BCKDHA MFN2 XRCC2 ATP6AP1 ELP1 PSAP PRODH WRAP53 NDUFS3 ADAM17 NBEAL2 NDUFS8 MRM2 GABRG2 NUP62 DNA2 TFE3 KCTD3 MTHFS CNKSR2 FGG RAC2 STAT5B PEPD LACC1 COX6A1 EPM2A GNB1 SPG7 ELANE POLG2 RTN4IP1 SDF2 SDHAF2 RTN4 NSD1 C1QBP MDN1 WDR73 ACVRL1 MASP2 MYD88 VPS11 TARDBP UQCRC2 IFNG PLD3 COX7B2 GMPPB NKX6-2 ARV1 HRG SH2D1A COL2A1 GDF5 ATP5F1B PCLO COA7 UMOD COL5A1 APOE ISCU SRD5A3 LMBRD1 TRRAP GTPBP2 SGPL1 LPIN1 BRCA1 SBDS ABCB6 MEF2C C5 PIK3R2 MAP2K2 LMX1B MIPEP NHEJ1 TRPS1 FAT4 SAMD9 SZT2 MICU1 COL3A1 CYP11B2 GCC1 PYGL F12 UBAP2 CTNNA2 IRF5 IL18BP AUH AMPD2 FDXR GRIN2D AIFM1 P2RY12 FANCC GALE FBN1 IL2RB GUSB SYNJ1 CHKB GLRX5 NAXD NEXMIF IL2RG HIBCH NCF2 LYRM4 SRP72 C9orf72 FBXL4 MTRFR SSBP1 STAT5A MEPCE TGFB3 FERMT1 HSBP1 SLC25A38 ERLEC1 FOLR1 NAT14 COX18 DNM1 NAXE HCCS TRPM6 PAX1 HNF4A BSCL2 NDUFAF8 LSS SLC19A2 CHMP2A KCNQ3 IDE TANGO2 UQCR11 FLNA TOMM70 CYBA MGAT2 PCK1 NBAS CSDE1 MAGT1 CTLA4 SDHD HLCS LARP4B PDPR GORASP1 ISCA1 CFHR4 TDP2 CCND2 ABCC8 MPHOSPH10 PGK1 SEPSECS ALG13 PDP1 TMEM126B COL11A2 MRPS23 EIF2B2 EXOSC2 GFI1 CYB5B HTR1A CISD3 SLX4 ATP6V1A AP3D1 DHX30 NDE1 COA1 COA5 ETFDH COX20 VMA12 EXT2 CX3CR1 TBC1D20 NOTCH3 SLFN14 CEP135 NRAS BRD4 MT-ND4 SH3KBP1 GALNS NID1 UQCC2 USP7 REPS1 UQCC3 ZNF503 NDFIP2 TNFAIP3 MOV10 APOL1 IL17RA GATC HYOU1 PLEKHM1 MS4A1 PPP3CA TGFB1 DNAJC6 PSMB10 XPNPEP3 RBCK1 NACC1 FOXP3 MAP7D1 C2 TF SYNGAP1 SART3 ZC3H18 ATP5F1E GPX1 SLC22A4 FANCF SLC25A46 SLC2A2 IL18 YARS2 JAKMIP1 MT-ND3 ERAL1 RASGRP1 TMEM106B TUBG1 COQ9 GABRA1 YME1L1 POLD2 ACKR1 TIMM10B SLC3A1 TIMM44 CARMIL2 NEB ADAM9 PIGB NDUFS7 SECISBP2 TOP2B SAMD9L SLC6A1 ZMIZ1 KCNH5 TOR1A PSPH SIGMAR1 IARS2 SCO2 FCSK CUX2 TYSND1 RHOH SDHA LRP6 ARX PSMB9 CRAT STT3B NSD2 EXT1 TUBB3 ABO MECOM DLD POFUT1 BOLA1 VAMP2 FGFR3 PSMB4 DMPK CACNA1D NTRK1
Column: 41525_2021_220_MOESM2_ESM.xlsx-Table_2-Supplementary_Table_1_Genes_used_for_variant_prioritization; 41525_2021_220_MOESM2_ESM.xlsx-Table_2-Unnamed_2
Caption: For a child, the girl experienced an unusually severe COVID-**1**  Supplementary Data 1

Genes (2042): PEX5 NUP54 FLNA GATM EXT2 TNFRSF13C RET GMPPA RUNX1 HSPE1 MET PCNT TMEM70 DKC1 STXBP2 CSDE1 LYZ PIK3CD CLPP OXA1L HYAL1 MRPS7 ZNF341 TRIT1 HAX1 C1QC ABCD4 ALG8 GFI1 CAD ACADSB SLC35A3 F10 CSNK2A2 PCDH19 NKX6-2 FAM162A DEAF1 GLA HSPD1 NEDD4L NDUFA6 CHRNA2 DNAJC21 TRAF3IP2 IL17A NDUFB2 RNASET2 GCK GJB6 PAH FCN3 PDK4 UQCRC2 CTNNA2 CFP CTSF TCF12 ST3GAL3 MDN1 PSMB10 CHRNA4 ADAT3 CCDC88A LMNA NDUFS2 SH3KBP1 FRZB CYC1 COX17 NOD2 TOMM70 AP3D1 ATRX FBN2 ATP5MG ALG1 NAGLU STX11 TREM2 TXN2 ERCC6L2 TFAM SH3BP2 GATB FURIN TOR1AIP1 GYS2 TBC1D20 TRPS1 MED12 GLRX5 ZBTB18 A4GALT DPM1 IL4R MCFD2 UQCRH IL12RB1 TIMM10 COA3 RELN HNRNPU GCDH PPP2CA SARS2 GRIA4 NDUFB9 ARSB FAT4 TRAPPC9 FGB COG6 SERPINF2 CHPF2 NSUN3 SLC35C1 DPY19L1 NEB NBN SRRT MECR UBE3A DTD1 CD27 VPS13B FASLG CYCS OCRL UQCRB SCN2A P2RX1 AICDA IDS RAP1GDS1 RAB1A MOGS PC GOLGA7 APOE MTHFS INTS10 DDX1 FAAP24 KCNJ10 ABO KCNMA1 HDAC2 PEX1 MMADHC ARFGEF2 IL2RA TUBA3E GNAQ TRMT5 GARS1 CA5A GNB1 BACH2 TLE1 PPIL3 NFKB2 ALG11 RUSC2 SQSTM1 NGF COX11 C7 RUBCN MFSD8 P2RY12 SZT2 UQCR10 TSC1 GLUL ACSF3 MATN3 PALB2 TPP1 NOL10 SLC39A8 STT3B MPL PRDM8 GLRA1 HPRT1 MTPAP TNK2 DOLK MOCS1 POFUT1 CNBP POLD1 NDUFB10 RPSA GLRB MIF CSF2RA EFTUD2 NDUFC2 IDH2 PPM1K SLC6A9 NDUFA2 TGIF1 CACNA2D2 HTRA1 ATP5ME HCFC1 DNM1L PEX12 CLTC GRPEL1 C5 TTR INSR INO80 DNMT1 MTHFD1 IFNL4 MSH6 TNFRSF1A KDSR POLR3F FCGR3B APP TPK1 MPI ITGA2 FKBP15 VMA22 RORA KCNB1 IKBKB TIMM44 CORO1A TRAP1 APOL1 CASK KIF2A SEC24D MRPL3 AIRE HMGCL SLC25A46 CEBPE ASPA NECAP1 STC2 SBNO1 GALNS LIPT2 RAD51 SMARCD2 ACOX1 FKBP7 FANCI POLR3K GFM2 C1orf50 DMBT1 YARS2 SLC25A3 SLC6A8 LNPK ATM LYRM4 COX16 PRPS1 RTN4 ERMP1 ALG3 NCSTN FDX2 CDCA7 COG4 VPS11 PCLO CYBB NUP210 HPGD ADPRS GP9 SLX4 LACTB DHPS ADA2 FANCM HJV TIMM8A IL18BP ATP1A1 IRGM MBL2 ZFHX2 SIL1 DEPDC5 CCBE1 UBAP2 ARG1 PHGDH HPS1 PEX10 USP13 GINS1 IFNGR1 CSNK1G1 COG2 GRIN1 GUCY2C HSPA9 FAR1 MMP9 PIGU ROBO3 IL23A ATP5PO PCK1 IL17RA ARF6 ALKBH8 SAMD9 TUBB2B LAT NPTX1 AIMP2 ACAD8 TLE3 TLE5 COX20 POLG NFS1 REEP5 ATP5F1E SRPX2 SLC12A5 GABRA2 EPG5 KIF22 DMPK SLC16A1 SLC30A7 OSMR CANT1 STAT5B GUSB GRIN2A OSTM1 TYMP GNS CEP250 PTPRJ GPX1 NUS1 CYFIP2 TRPM6 TWNK CXCR4 SH2D1A TOP3A CASP10 ISCA1 TRIM59 CD19 ALPL STAMBP FANCB KAT5 NPC2 IL12RB2 RAB18 C9 HFE CARS2 ERCC2 AFG2A PDP1 GFER FBLN5 CFI GDAP1 GNAS UFM1 RAB27A EXOSC2 UNC93B1 CPA6 PDCD1 H3-3A LIG4 PAM16 NOP10 HECTD1 PHKG2 MCEE SLC25A38 FCGR2A RFT1 UQCC3 ETHE1 CHCHD10 COX6B1 BRCA1 RNASEH2C SHH RAE1 MARK2 EIF2B5 PIGQ CRH ZDHHC5 HMGCS2 FGF12 TRPM3 SCN1A MRTFA STK4 IFNAR1 RBCK1 REPS1 FGFR3 SRP72 GAD1 DLAT LPIN1 PLEKHF2 COX6C SLC26A2 UQCC2 SDHAF4 VPS33B CLPX MYD88 ALG2 EPRS1 FCGR2B AIMP1 SLC10A1 FUCA1 KCNQ5 GORASP1 TMEM126A DNAJC5 ICOS SPTB EPB42 NDUFS7 RNF13 KCTD3 CTPS1 DCAF7 POMGNT1 GRIN2D FASTKD5 AEBP1 FOXG1 FANCF MFN2 SMOC1 POMT1 GOLGB1 RECQL4 MAN1B1 ZNF503 GYG1 FBP1 PALS1 STAT4 FKTN NDFIP2 COG8 MPDU1 SCN1B ST3GAL5 GTF2F2 PARP1 LIAS SKIC3 PDHX LOX OS9 KMT2E PDE12 NEXMIF NUP62 IRF7 MATN4 GHITM VAMP2 NDUFB7 CWC27 CCDC88C NPC1 IRF3 ATPAF2 HSD17B4 WASHC4 TSLIG3A GAA CD59 PLP1 CYB5R3 TMC6 F2RL1 PEX3 EEF1A2 EPM2A YIF1A ALDH3A2 GCH1 COA1 TUBG1 G3BP1 SLC9A6 MRM2 FIG4 ZNF142 ALDH7A1 BRD4 C9orf72 MTRFR GOLGA2 ELP1 RAG1 COL1A1 NDUFA11 NFE2L2 CPT2 NDUFAF8 TNFAIP3 CRAT FYCO1 ABCB7 DMBX1 DDX21 ATP5F1B KNG1 C8A SMPD1 PYCR1 MASP1 WDR1 ZNF687 NTRK2 LONP1 SLC13A5 PURA NSD1 FTL COX15 IFIH1 MYH14 FLAD1 RALA PUS1 HBA2 RFX5 UGGT2 TSEN34 ABAT CTBP1 NEK9 CPT1A SEPSECS SLC1A4 AFG3L2 RNF31 EFHC1 AMPD1 PDK3 MECOM MANBA ITGA2B ASS1 ERC1 TXNRD1 EPC1 ATP1A2 STAT3 TRAK1 FCGR1A COG1 AKT1 DPAGT1 GSS ADAM17 ANK1 KIF7 PSAP BLM GNG5 BRIP1 YME1L1 FERMT3 SDHAF1 PLA2G4A CLN5 PTEN CCN6 KARS1 ANKRD26 MOV10 CD3D GRIN2B ACE2 DCTPP1 COXFA4 BCAP31 TIMM9 TLR2 SCO1 SLC27A2 LARS1 TRMT10C UNC119 SLC2A2 NOTCH3 COX6A2 TRIM5 NDUFS8 CUL4B ALDH1B1 RMND1 F13A1 HEATR3 LMNB1 PTRH2 TCF3 IRF4 CLCN6 LIPA MTHFR CD209 PSEN1 TBXAS1 SRP54 PDHA1 SLC37A4 ATP6AP1 PRICKLE1 ATP5MF ACTB PCK2 SPR ITPA HTT AGK NDUFB5 CHRNB2 NDUFB11 MGAT2 CBL NID1 RAB3GAP2 IFNL3 EML1 IL6 AMACR LRPPRC NRXN1 FOLR1 LAMP2 NAGA OPA3 ALG12 ENG NUTF2 CARMIL2 PGK1 WDR45 COPA PRKCD ROGDI SLC44A2 NLRP3 COX7B KCNT2 XIAP STAT1 KCNT1 NDUFS5 SUMF1 DHTKD1 FARS2 COX8A OPHN1 CDKL5 MYSM1 CEP68 IRAK4 HCCS LDHA LMNB2 PRICKLE2 HNRNPH2 DNAJB11 HAVCR2 UFC1 GNB5 CNKSR2 IL10RA ANO10 SUN2 DHCR24 TUBB1 PTF1A P4HTM OCLN CYP27A1 BCS1L PDE4DIP ATP5F1D ALDH5A1 RBM28 NDUFAB1 RHOBTB2 SMARCAL1 BTK AIFM1 CSTB HOXA1 NDUFA10 CCDC86 STN1 C21orf91 SLC25A19 AK2 NFKBID COX7A1 PLD3 IL2RG ATP5MGL OTX2 F11 GCC1 PTCD3 ALDH6A1 TBCK PAX4 EIF2B2 MDH2 MAPK10 PCCB RNF113A BCKDHB RHOH MMP2 DCAKD PVR IARS2 ACKR1 RNASEH2B TIMM22 CASP8 MAP7D1 PMPCB COL6A1 LPIN2 PLOD2 SRP19 G3BP2 HEPACAM TGFBR1 IRF2BP2 NSDHL FGA TTC7A NLRP12 XRCC4 SPTA1 SLC52A3 PRKDC FOXRED2 PIGG GRIA2 NDUFAF6 TYK2 MAP2K1 PEX14 PAX1 RORB ITGB1 NLRX1 PANK2 PRKAG2 EMC1 DOCK8 SCP2 DEF6 DNAJC6 CARD14 ICOSLG IL23R FAM8A1 TUBGCP2 TRAPPC12 PRODH ADGRG1 CR2 RHOA CD70 MYH9 RAG2 SOX10 SLC25A22 CHD2 ACE NDUFS3 PTPN23 ITGAM C1QA TMEM106B FLI1 DIAPH1 AKT3 ARV1 MARK3 ASL SLU7 SDF2 GABRA1 COG5 GALC PTCD1 COL5A1 MMUT KIFBP MLC1 CFHR2 WIPF1 SFTPB STT3A CD40 TELO2 NFU1 GLI3 PREPL ADAMTS1 NDUFAF2 OTULIN PIGH VCP POLR3C SIRT5 HTR2A UBAP2L ACAT1 F13B OAS1 MRPL44 TINF2 TOR1A IL31RA ELANE KLKB1 FANCC TCIRG1 ITCH MRPS5 DLST ATP5F1A PEX19 TNFRSF4 TRIM8 TUFM SLCO2A1 DLD HOOK1 PACS2 IRF8 POLA2 COQ8B ATP6V0A2 NINL COA8 KCNQ3 ANO6 GLUD1 LRRC8A TUBA8 BTD FH IL1RN NSMCE3 VCAM1 NDUFAF5 TNFRSF13B UFSP2 RBM41 PEX16 SUCLG2 JAK1 CACNA1A JAK3 PYCR2 THBD PROS1 ATE1 AUH COL4A1 CNTN2 F2R ZBTB24 RRM2B BCL11B MCOLN1 SYN1 HCN1 PMM2 TFPI COX5A CD46 COX18 NDUFA8 FUT2 CC2D2A IDH3B TSFM ABCG8 XRCC2 IRF2BPL DNAJC19 NACC1 CD40LG TGFB1 GDF15 NDUFB4 PARS2 TIMM29 EFL1 MPC1 GATAD2B PEX13 MYCBP2 KCNJ11 PROC ERP44 CACNA1E LMAN1 LAMA2 CEP112 COQ5 AKAP8 SLC25A13 DPH5 PRMT7 TMED5 MAGT1 COX6B2 MAT2B PACS1 DOCK2 ATP5PF ATP1B1 TIMM50 CERS1 PDP2 RRP9 CARD9 MRPS27 CHST14 C19orf12 MOCS2 MEPCE TERT ITGB2 IL17RC ARX SLC35A1 KCNH5 PYGL DYNC1H1 CLIP4 TPP2 RELB CST3 PRKACG NDUFAF3 NDUFA3 PCBD1 BDH1 CD14 STIL RAC2 HSBP1 NDUFB1 CAMK2G KIF1A DDX10 TMC8 SLC25A24 CD55 CTSB NAGS ATPAF1 STAG1 LARP7 PPOX UBTF LIFR SLC12A3 CFH RIGI EARS2 MSN PAK1 GABRB2 PCCA CFHR4 PRF1 SCARB1 SECISBP2 SLC40A1 TTC19 LYRM7 JAKMIP1 CDK5RAP2 ADGRV1 SLC25A15 POP1 POLR1C ATP6AP2 OGDH NDUFV2 SCN8A SLC30A6 KRAS PABPC4 FBXO11 PSENEN ABCD1 NUP58 PNPLA2 TNFSF12 DDOST CD3G IL36RN PUSL1 PSMD8 NHP2 ELF4 DENND5A GJB2 COX4I2 WDR73 LIPT1 ATP5PD IL22 GCSH BRAT1 GGH TMEM165 HNF1A SUCLA2 HSD17B10 ADSL TBCA RALGAPA1 FBXL4 CD81 NGLY1 SLC25A32 NDUFA13 ABCG5 TREX1 ACADS SLC3A1 LY6E ARHGEF9 MMP14 TRIM22 MMAA KIF5A CRPPA SPPL2A GABRG2 ZIC2 AMT WARS2 PCSK6 DCLRE1C STOM PADI4 CEP350 DARS2 ARPC1B PEX26 MRPS34 EPHB2 COQ7 LDLR PIK3R2 TRNT1 ITGB3 FGG SLC4A1 GP1BB DGUOK ISG15 TAFAZZIN ERCC4 GOLGA3 UNG RNASEH2A ISCA2 TF TMEM39B TIRAP PRRT2 HPS3 NDUFAF7 TRMU SPTAN1 TFRC ERCC3 CEP135 NCF2 NDE1 NHLRC1 TRMT1 IBA57 HADH UPF1 CTU2 SLC6A5 GAL ALDOB UBXN8 STAT5A TFE3 GATA1 IKZF1 GFI1B NAT14 PNPLA4 BOLA3 IGLL1 COX7C BOLA1 BCORL1 ZMIZ1 EXOSC5 FOXP3 WDR37 SMC1A TOP2B COL4A2 PSAT1 AGA TSC2 NDUFA9 GUF1 XPNPEP3 COLGALT1 SLC25A42 ACADVL HBB IRAK1 SLC16A2 PCDHB4 HARS2 ALPI PRIM2 CD3E ICAM1 APOC2 AP3B2 TUBB4A MBD5 CACNB4 RASGRP2 SDHD MALT1 PLAA MRPS22 NDP TUBB2A CD8A IL12B WASF1 BCL10 NDUFV1 FUS POLE2 DNMT3B MRPL40 SLC44A1 HS6ST2 WDR45B SSR4 RC3H1 COQ2 CXCL8 MBOAT7 PIK3R1 GBE1 KDM6A SGPL1 G6PC1 PIGA BCKDK EIF3F NAXD TBXA2R AAR2 HTRA2 UBA5 COX10 TRIP13 CTSL DNM1 PIGB CR1 SUOX ERCC8 CISD2 LACC1 ABCC1 MRPS14 RAB11B AKAP9 SAAL1 PLPBP HLCS PAFAH1B1 HEXB CTSC GJC2 THPO CEL RARS2 NDUFS1 KPTN ITK SLC6A19 GCC2 PKP2 GFM1 POLE PSMA3 SNIP1 LARP4B TANGO2 TUBGCP3 NSD2 NDUFB3 PCDH12 COL5A2 CD79B CCL11 PDPR CIT COA6 ACP5 ATP7B HECW2 CTC1 SLC45A1 SETBP1 SCARB2 AKAP8L POLR3B NLRC4 ADAM9 UBE2A MPHOSPH10 C8B ZDHHC9 POMP SEC61A1 SDHC MRPS23 ETV6 UNC13D CHKB LARS2 TRAF3 COG7 PSMB4 APTX DNASE2 RTTN MTCH1 COL3A1 KCNQ2 NADK2 MASP2 APPL1 LAMTOR2 SLC25A4 GNAO1 HMOX1 PROCR COX4I1 GNPTG C1QBP PDK1 PDSS2 SRC ERGIC1 MPO SERPINI1 CRTC3 MSTO1 SMARCC2 CNTRL RANBP2 PTPN22 MIB1 REL PGAM2 ZEB2 CNTNAP2 HBA1 HADHA NEUROD1 LARGE1 IQSEC2 TMEM65 CTSA TRAF7 UQCC1 ATP5F1C TSEN2 TTN GTPBP3 MPV17 GRIPAP1 NFKBIA TK2 OPA1 ACVRL1 VDR SERPIND1 FCHO1 MMP13 CENPF TNFSF11 TCN2 SCN2B RAB2A NUP214 CTSD CAV1 DCX MMACHC MAF RAB8A TNFRSF9 C3 CCND1 MTARC1 FRRS1L PPA2 PHB1 KCTD7 PTCH1 CTNS ETFB COMP RDX DYM RELA PHKA1 IL10RB SELENOS VPS39 STING1 COX19 BAG5 DHCR7 ACTN1 PFKM SNX10 GNPTAB STIM1 AMPD2 C1S EIF2S3 NHERF1 FERMT1 ZMPSTE24 TUSC3 GPHN H3-3B BSCL2 GALE PMP22 CHMP2A RAB10 PLCB1 KMT2A ZC3H7A BOLA2 TARS2 ATAD3B TBL1XR1 KIF5C SGSH CYP11B2 MMAB HOXD10 APOC3 ELOC RAB14 G6PC3 MEF2C NHEJ1 PARN BZW2 RAB3GAP1 B3GALNT1 PLA2G6 TMEM97 VLDLR CUL2 TBK1 DNASE1 IL13 EHMT1 SART3 SERPINE1 SLC46A1 NFKB1 ACAD9 JAGN1 TANC2 YWHAG NAXE F12 PSMG2 PGM3 SLC35A2 SIK1 SPG11 PLEKHG2 RYR3 OTC MAP3K14 CLCN4 CNPY3 FPR2 INS ZNF318 POR FBP2 BLTP1 KCNK4 NIN TICAM1 HPS6 NBEAL2 PIGP RORC RFWD3 IMPDH2 SYNJ1 ENO3 C12orf57 RTN4IP1 ARID1B MLYCD RETREG3 SEMA3E EIF2B1 NDUFB6 DBT DCLRE1B POLRMT ERO1B ATP5MC1 PRG4 F5 PTGS1 TPM4 GABRA5 NOS2 PET117 PLG FANCG APOBEC3G SAMD3 WRAP53 DNAJC11 PGM1 PHACTR1 HNRNPR ATP5MC3 D2HGDH F8 KMT2D RASGRP1 IL6ST MYO5B RARS1 PEPD PEX6 RAD51C IL17F ATP5MC2 MFF CLCN7 ADA EMX2 COMT DIABLO UNC80 RAB7A TGFBR2 POLA1 MRE11 DPM3 GHR DTNBP1 FA2H ASPN BLK ATAD3A TRAPPC2 AP3B1 DYRK1A OXCT1 WDR62 MS4A1 ABCB6 TBX21 GABRD EXOSC8 COX7B2 FDXR CFHR5 INHBE POGLUT3 ERAL1 B4GALT1 ALDOA TYROBP PRKAR2A IARS1 SERPINA1 ALDH18A1 B2M RPIA FBXL12 GLB1 SERPINC1 MCM4 WAS MTO1 CSF1R IDUA HPS4 GMPPB HADHB FBN1 PNPO ERBIN EIF4E2 GNE SMARCA2 VKORC1 ACADM IFNGR2 COA7 SLC25A12 IDE CACNA1G LARP1 MICU2 SLC25A1 EIF2B3 EPCAM MAP2K2 CYP24A1 KCNA2 SERAC1 PTGES2 PLEKHA5 NFAT5 TSEN15 F2 ECSIT WFS1 PNP TIMM10B ASAH1 MICOS13 MUC1 MRPS2 RB1 VPS13C PRKAR2B IL18 GATA2 CYB5B MECP2 POMT2 MIPEP ARSA CHPF HIBCH CREBBP GFAP MEFV KATNB1 CEP89 FPR3 IL2RB MED17 TACO1 CYBA GIGYF2 POLD2 C1R SLC22A5 CLN8 ALG6 CLCC1 SLC22A4 DEGS1 HCN2 NDUFA1 IDH3A CACNA1H COL9A2 ACSL3 USP7 LEMD3 CSF2RB CIB1 LETM1 RNASEH1 RFXANK UQCRFS1 PLAU KCND2 EIF4H IL21R PSPH FAR2 DNASE1L3 NUP88 GAMT TCF4 TMEM126B ACTL6B SRD5A3 CASR RTEL1 ERLEC1 SMAD3 QDPR BLOC1S6 SP110 PTBP2 COL11A1 BLOC1S3 ABCC8 LMAN2 SLC7A7 DHDDS ACO2 C1QB SLC30A9 SLC1A2 PSTPIP1 NDUFA5 CSNK2A1 LBR TAPT1 DPM2 PNPLA8 PET100 GTPBP2 POGLUT2 PDSS1 STOML2 SLC19A2 FANCE CSF3R ADAR ELOB GABRB3 VWF ECHS1 COQ8A LMX1B ITGAL DNA2 NNT CD4 TRPV4 SBDS CD247 KMT5B MICU1 FOXN1 NPRL2 OTUD6B MARK1 GLDC SFXN4 GSN NDUFAF4 APOA1 MAN2B1 HGD FCGR3A GDF5 ETFDH SETD5 DCC EXTL3 CLN6 CX3CR1 GABRB1 NDUFV3 CFHR1 GOT2 RPL36 FKRP PMPCA COX7A2 GAN CRLF1 FANCD2 SNAP25 SIX3 PEX11B REEP6 NARS2 LCK USP54 HRG CYP2B6 CLPB TRAPPC6B AARS1 THTPA DHX30 ATP5PB PIGT FUT8 MIPOL1 CIITA ATP5MK PNKP MFGE8 MRPS16 TRIB3 IL21 DMD STRADA PPT1 VMA12 LRBA PYGM TRPM7 SCN3A POLR3A MRPS25 ZAP70 GLYCTK TBC1D24 NDUFC1 CD244 SLC17A5 TDP2 SPG7 INTS4 SDHAF3 RFXAP LIG1 PLEKHM1 AP1S3 NCF1 FXN KCNC1 SAMHD1 TBCD CCR5 GATC CD320 DOCK7 SCN9A ALG9 FPR1 ABHD5 ISCU SPINK5 FASTKD2 TBKBP1 GGCX PIGO COQ9 COL9A3 CIC PIGC NRAS SLC25A40 SLC29A3 RYR2 TMPRSS2 HEXA FADD CYBC1 SLC25A21 GM2A SLC33A1 AIP PTPN11 BCKDHA CD79A DPYD AGPS IL7R ATN1 QARS1 FCGRT TM2D3 COX6A1 RNF41 GABBR2 NPRL3 CARD11 IL6R KLF11 NTRK1 LSS CCND2 HOXA11 GPR101 HGSNAT FCSK PHKA2 SETD1A ANKH COLEC11 COQ6 MACF1 PNPT1 PUM1 IL10 CPS1 AASS NUP98 NUBPL CEP43 TIMM8B SMAD4 ERCC6 F3 KRT18 PEX7 CLCN2 PDHB COX5B HIKESHI PTS HRAS DARS1 EXOSC3 USP18 PHKB STAT2 MYH7 MTFMT IFNAR2 USB1 IL4 NDUFA12 TARDBP EIF2B4 MVK NLRP1 HNF4A EXT1 GP1BA GYS1 STX1B HYCC1 VPS45 ATP7A SYNGAP1 ARL6IP6 MAGI2 COL9A1 ALAS2 SLFN14 CLCNKB TLR3 C6 SCAMP5 SLC45A2 PDZD11 PIK3CA ETFA FBF1 COL2A1 SAMD9L GOSR2 COQ4 DNM2 SLC6A1 TNFRSF11A LMBRD1 LYST RNF168 NDUFS6 MGME1 SCN5A RBX1 PEX2 TFR2 UBE2T CACNA1B TP53 NGDN G6PD HELLS SSBP1 SACS ACD MTOR TIMMDC1 TUBA1A CTLA4 FOXRED1 ZYG11B DNAJC12 SPART VIPAS39 ARHGEF1 COA5 LRP6 CNNM2 ATP1A3 RGS2 LGI1 CFHR3 LGALS1 MAST1 SDHB IL1B BRAF ZC3H18 PHB2 SLC25A20 TBX1 DBR1 WWOX TGFB3 PDX1 UQCRC1 SIGMAR1 PLAT PHEX SDHAF2 SLC2A1 NDUFS4 CUX2 ELAC2 SMS ACAN MRPL12 EDEM3 PMS2 VPS33A AFF3 MAD2L2 SERPING1 AARS2 PIGN PABPC1 GTF2H5 UMOD BRCA2 PROZ GEMIN4 CHD7 NDUFAF1 HS2ST1 ALG13 CFTR ATP13A3 AP2M1 NBEA CDC42 SCAP SUCLG1 IRF5 FANCA STXBP1 RIPK1 SETD1B PITRM1 AP2A2 PRKACA COA4 L2HGDH ATP6V1A C8G PPP3CA IFNG IFITM3 SLC19A3 CFD QRSL1 TYSND1 MTR NBAS ZFYVE26 MARS2 SCCPDH SDHA TSEN54 ALG5 COX14 COL18A1 CCL2 NCF4 FAS PLCG2 SGTA PRIM1 IRF9 GP6 APOA2 UQCRQ COASY AGL KCNA1 FANCL DDX3X HTR1A F7 F9 HACE1 PDK2 PIGS CACNA1D HPS5
Column: 41525_2021_220_MOESM2_ESM.xlsx-Table_2-Unnamed_1
Caption: For a child, the girl experienced an unusually severe COVID-**1**  Supplementary Data 1

Paper: PMC8249618
